Gene lists read by software from the paper's tables and supplementary files (Rummagene). Names were converted to human gene symbols, whatever the organism studied; row order is not kept.

Genes (6): CARD11, TNFAIP3, BTG2, CD79B, PIM1, PRDM1
Column: CAS-110-401-s007.xlsx-Supplementary_Table_3-Table_S3_Primers_to_confirm_the_result_of_sequencing_analysis
Caption: were validated by genomic PCR followed by Sanger sequencing. The primers are listed in **Table S3**  Click here for additional data file

Genes (22): CIITA, CREBBP, EP300, BCL2, CD58, GNA13, PIM1, CD79B, CD79A, KMT2D, TNFAIP3, TBL1XR1, SOCS1, CARD11, MFHAS1, BTG2, NOTCH1, XPO1, MYD88, PRDM1, B2M, ITPKB
Column: CAS-110-401-s012.xlsx-Supplementary_Table_8-Unnamed_1
Caption: CD79B (3/5), PIM1 (4/5), KMT2D (3/5), and PRDM1 (3/5) were recurrently mutated (Figure 1; **Table S8**)  Click here for additional data file

Genes (12): PRKCD, CARD11, PRDM1, MYD88, PIM1, B2M, TOX, TBL1XR1, BTG2, TNFAIP3, CDC50A, CD79B
Column: CAS-110-401-s005.xlsx-Supplementary_Table_1-Table_S1_12_candidate_genes_used_in_our_in-house_PCNSL_panel
Caption: Lymphopanel for 34 candidate genes8 and our in‐house PCNSL panel for 12 candidate genes1 (**[Link]**)  Click here for additional data file

Genes (12): MYD88, IRF4, CARD11, PRDM1, CD58, XPO1, ID3, PIM1, ITPKB, TNFAIP3, TNFRSF14, NOTCH2
Column: CAS-110-401-s006.xlsx-Supplementary_Table_2-Table_S2_34_candidate_genes_used_in_the_Lymphopanel
Caption: Lymphopanel for 34 candidate genes8 and our in‐house PCNSL panel for 12 candidate genes1 (**[Link]**)  Click here for additional data file

Genes (12): FOXO1, CREBBP, CDKN2A, BRAF, KMT2D, MYC, STAT6, B2M, CDKN2B, EZH2, MFHAS1, NOTCH1
Column: CAS-110-401-s006.xlsx-Supplementary_Table_2-Unnamed_2
Caption: Lymphopanel for 34 candidate genes8 and our in‐house PCNSL panel for 12 candidate genes1 (**[Link]**)  Click here for additional data file

Genes (10): CD79A, TP53, EP300, CIITA, SOCS1, BCL2, CD79B, TCF3, GNA13, MEF2B
Column: CAS-110-401-s006.xlsx-Supplementary_Table_2-Unnamed_4
Caption: Lymphopanel for 34 candidate genes8 and our in‐house PCNSL panel for 12 candidate genes1 (**[Link]**)  Click here for additional data file

Paper: PMC6317941
